Paper: PMC13517014
Source: Rummagene, which extracts columns of genes from supplementary tables. Genes are given as human symbols even where the study used another organism, and not in the table's order.

Column: v1.xml-Table_2-Target_Gene
Genes (20): NFE2L2, CASP3, SOD1, STAT3, IL6, AKT1, PIK3CA, PARP1, PTGS2, BAX, VEGFA, MTOR, MAPK1, SIRT1, CASP9, PRKAA1, RELA, TNF, BCL2, TP53
